Gene lists read by software from the paper's tables and supplementary files (Rummagene). Names were converted to human gene symbols, whatever the organism studied; row order is not kept.

Genes (108): MEF2B, CCND3, ZMYM3, SLITRK3, CD58, PTPN6, TNFRSF14, CXCR4, KIR2DL1, BTG2, EBF1, KLHL6, NOTCH3, CD36, TET2, MAP2K1, LYN, CIITA, CD70, SGK1, CD79A, SF3B1, NFKBIE, MTOR, BCOR, RET, ROBO2, IRF8, ATM, EGR2, BCL2, BRAF, POT1, NRXN3, TNFAIP3, MYD88, LRP1B, MYC, KRT20, TSC2, SOCS1, DTX1, FGFR3, FAS, TBL1XR1, MPEG1, NCOR2, CARD11, GNA13, XPO1, H2AC21, CCND1, EZH2, ITPKB, LRRN3, DUSP2, BCL6, POSTN, NOTCH2, UBE2A, ACTB, TRAF2, SPEN, STAT6, ARID1A, MYOM2, FBXW7, FOXO1, SAMHD1, PRDM1, CCND2, RIPK1, H1-4, B2M, IRF4, TCF3, NSD2, TMSB4X, CHD2, MED12, KRAS, TYK2, MAPK7, PIM1, PIK3CA, JAK2, EP300, RAG1, CD79B, IKBKB, NOTCH1, CREBBP, KMT2D, ZFP36L1, ZNF608, BTG1, H1-2, STAT3, TP53, PIK3CD, DDX3X, CIC, TGM7, SIN3A, ID3, NRAS, BIRC3, KMT2C
Column: HEM3-10-e70295-s002.xlsx-Supplementary_Table_2-Supplementary_Table_2_Gene_list_of_the_108_lymphoma-associated_genes

Genes (88): CHD2, EZH2, ROBO2, MYC, B2M, KIR2DL1, MEF2B, H1-4, TET2, SLITRK3, RET, CARD11, IKBKB, NCOR2, PIM1, BCL2, ID3, CD79B, KMT2C, UBE2A, BRAF, CIITA, DUSP2, DTX1, IRF4, CCND3, TBL1XR1, CIC, ATM, PTPN6, BCL6, ACTB, BTG1, KRT20, MPEG1, TNFAIP3, ZMYM3, NFKBIE, POSTN, TMSB4X, SGK1, H1-2, LRP1B, KMT2D, NOTCH1, NOTCH3, TSC2, NOTCH2, SPEN, SIN3A, STAT6, CXCR4, ZFP36L1, MED12, PRDM1, TP53, ZNF608, CD36, MYD88, ARID1A, DDX3X, FAS, RAG1, NRAS, TYK2, CREBBP, EGR2, FGFR3, ITPKB, KLHL6, SOCS1, IRF8, BCOR, SF3B1, STAT3, BTG2, MAP2K1, NRXN3, GNA13, LRRN3, KRAS, FOXO1, CD58, TNFRSF14, MYOM2, JAK2, CD70, NSD2
Column: HEM3-10-e70295-s002.xlsx-Supplementary_Table_3-Unnamed_6

Paper: PMC12813865
